Paper: PMC12174944
Gene lists read by software from the paper's tables and supplementary files (Rummagene). Names were converted to human gene symbols, whatever the organism studied; row order is not kept.

Column: CN-23-8-974_SD1.pdf-0-Gene
Genes (6): DRD1, DRD2, DRD3, DRD4, OPRM1, SLC6A3
